Paper: PMC12776197
Source: Rummagene, which extracts columns of genes from supplementary tables. Genes are given as human symbols even where the study used another organism, and not in the table's order.

Column: tcr-14-12-8313-supplementary.pdf-0-Unnamed_0
Genes (99): ABRAXAS1, AMER1, BRINP3, ERG, ERRFI1, ESR1, ESR2, ETS1, ETV1, ETV5, ETV6, EWSR1, EXT1, EXT2, EZH2, EZR, F8, FAM131B, FAM135B, FANCA, FANCC, FANCD2, FANCE, FANCF, FANCG, FANCL, FANCM, FAP, FAS, FASLG, FAT1, FAT2, FAT3, FAT4, FBXW7, FCGR1A, FCGR2A, FCGR2B, FCGR3A, FCRL4, FGF10, FGF12, FGF14, FGF19, FGF23, FGF3, FGF4, FGF6, FGFR1, FGFR2, FGFR3, FGFR4, FH, FLCN, FLG, FLI1, FLNC, FLT1, FLT3, FLT4, FMN2, FN1, FNDC4, FOXA1, FOXA2, FOXL2, FOXO1, FOXO3, FOXP1, FOXQ1, FRMPD4, FUBP1, FUS, FXR1, FYN, FZD1, G3BP1, G3BP2, GAB2, GABRA6, GALNT12, GATA1, GATA2, GATA3, GFRAL, GIGYF1, GKN2, GLB1L3, GLI1, GLI2, GLI3, GMPS, GNA11, GNA13, GNAQ, GNAS, GNG2, GPC3, TENT5C

Column: tcr-14-12-8313-supplementary.pdf-0-Unnamed_1
Genes (99): ADGRA2, CILK1, GPS2, GPX1, GRB7, GRIN2A, GRM3, GSK3B, GSTM5, GSTP1, GUSB, H1-2, H1-3, H1-4, H2AC11, H2AC16, H2AC17, H2AC6, H2BC11, H2BC12, H2BC17, H2BC5, H3-3A, H3-3B, H3-4, H3-5, H3C10, H3C11, H3C2, H3C3, H3C4, H3C7, H3C8, H4C9, HCLS1, HCN1, HDAC1, HDAC4, HDAC9, HECW1, HEY1, HGF, HLA-A, HLA-B, HLA-C, HLF, HMCN1, HNF1A, HNF1B, HNRNPDL, HOXA11, HOXA13, HOXA3, HOXA9, HOXB13, HOXC13, HOXD11, HOXD13, HRAS, HSD3B1, HSP90AA1, HSP90AB1, HSPA8, HSPD1, HSPH1, ICOSLG, ID3, IDH1, IDH2, IFITM3, IFNG, IFNGR1, IGF1, IGF1R, IGF2, IGF2R, IGLL5, IKBKE, IKZF1, IKZF2, IKZF3, IL10, IL1RAPL1, IL21R, IL6, IL6ST, IL7R, IMPG1, ING1, INHBA, INPP4A, INPP4B, INPPL1, INSR, IRF2, IRF4, IRF6, IRS1, IRS2

Column: tcr-14-12-8313-supplementary.pdf-0-Unnamed_2
Genes (96): ADGRL2, ITGB3, ITK, ITSN1, JAK1, JAK2, JAK3, JARID2, JUN, KALRN, KAT6A, KAT6B, KCNJ5, KCNQ2, KDM2B, KDM5A, KDM5C, KDM6A, KDR, KEAP1, KEL, KIF5B, KIT, KLF4, KLHL6, KLK1, KRAS, KRTAP5-5, L3MBTL1, LAMA2, LATS1, LATS2, LCP1, LEF1, LGALS8, LIFR, LPP, LRP1B, LRP2, LRP4, LRP5, LRP6, LRRC7, LRRK2, LYN, LZTS1, MACF1, MAD1L1, MAF, MAGI2, MAML2, MAML3, MAP2K1, MAP2K2, MAP2K4, MAP3K1, MAP3K13, MAPK1, MAPK3, MAX, MCC, MCL1, MCM3, MDC1, MDM2, MDM4, MECOM, MED12, MEF2B, MEF2C, MEN1, MET, MGA, MIB1, MIOS, MITF, MLH1, MLH3, MLLT3, MMP11, MMP2, MN1, MNDA, MNX1, MPL, MRE11, MRTFA, MS4A1, MSH2, MSH3, MSH4, MSH6, MSN, MSR1, MST1R, MTHFR

Column: tcr-14-12-8313-supplementary.pdf-0-Unnamed_3
Genes (100): MTOR, MTRR, MUC5B, MUTYH, MYC, MYCL, MYCN, MYD88, MYH11, MYH14, MYH9, MYO3A, MYOD1, NAP1L1, NAV3, NBN, NCAM2, NCF2, NCF4, NCK1, NCOA3, NCOA4, NCOR1, NCOR2, NCSTN, NDUFA13, NF1, NF2, NFATC4, NFE2L2, NFE2L3, NFKBIA, NKX2-1, NKX3-1, NLRC3, NOD1, NOS3, NOTCH1, NOTCH2, NOTCH3, NOTCH4, NPM1, NQO1, NR1I2, NR2F2, NR4A2, NRAS, NRG1, NRP2, NRXN1, NSD1, NTHL1, NTM, NTRK1, NTRK2, NTRK3, NUMA1, NUP107, NUP210, NUP93, NUP98, OBSCN, OGDH, OMD, OPCML, OR11G2, OR2T4, OR4A15, OR4C6, OR5L2, OR6F1, P2RY8, P4HB, PABPC1, PABPC3, PAG1, PAK1, PAK3, PALB2, PARP1, PASK, PAX3, PAX5, PAX7, PBRM1, PC, PCDH18, PCK1, PCSK6, PCSK7, PDCD1, PDCD11, PDCD1LG2, PDE4DIP, PDGFB, PDGFRA, PDGFRB, PDILT, PDK1, PRKN

Column: tcr-14-12-8313-supplementary.pdf-0-Unnamed_4
Genes (100): PER1, PGR, PHF1, PHF6, PIK3C2A, PIK3C2B, PIK3C2G, PIK3C3, PIK3CA, PIK3CB, PIK3CG, PIK3R1, PIK3R2, PIM1, PKD1L2, PKHD1, PLAG1, PLCB1, PLCG1, PLCG2, PLK1, PLXNA1, PLXNB2, PMS1, PMS2, PNRC1, POLD1, POLE, POLQ, POM121, POM121L12, POT1, POU2AF1, PPM1D, PPP1R17, PPP2R1A, PPP6C, PRDM1, PRDM16, PREX2, PRF1, PRKAA1, PRKAR1A, PRKCB, PRKCI, PRKDC, PRRX1, PRX, PSG2, PSIP1, PSMB1, PSMB5, PTCH1, PTCH2, PTEN, PTGS1, PTGS2, PTPN11, PTPN13, PTPN2, PTPRB, PTPRD, PTPRK, PTPRO, PTPRS, PTPRT, PTPRU, RAB35, RAC1, RAC2, RAD21, RAD50, RAD51, RAD51B, RAD51C, RAD51D, RAD52, RAD54B, RAD54L, RAF1, RANBP2, RARA, RASA1, RASGRP1, RB1, RBL1, RBM10, RECQL, RECQL4, REL, RELN, RET, RFC1, RGS3, RHEB, RHOA, RHOH, RHOT1, RICTOR, RINT1

Column: tcr-14-12-8313-supplementary.pdf-0-Unnamed_5
Genes (100): RIT1, RNASEL, RNF43, ROBO1, ROBO2, ROBO3, ROCK1, ROS1, RPGR, RPS6KB1, RPS6KB2, RPTOR, RSPO2, RSPO3, RUNX1, RUNX1T1, RUNX2, RXRA, RYR1, RYR2, SBDS, SCUBE2, SDC4, SDHA, SDHAF2, SDHB, SDHC, SDHD, SEC31A, SEMA3A, SEMA3E, SEMA6A, SERPINA7, SERPINB3, SERPINB4, SETBP1, SETD2, SETDB1, SF1, SF3A1, SF3B1, SFPQ, SGCZ, SGK1, SH2B3, SH2D1A, SH3PXD2A, SHH, SI, SIN3A, SLC16A1, SLC1A2, SLC22A16, SLC22A2, SLC22A3, SLC34A2, SLC67A1, SLCO1B3, SLIT1, SLIT2, SLX4, SMAD2, SMAD3, SMAD4, SMARCA4, SMARCB1, SMARCD1, SMARCE1, SMC1A, SMC1B, SMO, SNCAIP, SNTG1, SNX29, SOCS1, SOD2, SOS1, SOX10, SOX17, SOX2, SOX9, SPEN, SPOP, SPRR3, SPSB4, SPTA1, SRC, SRD5A2, SRGAP1, SRGAP3, SRSF2, SRSF7, STAG1, STAG2, STAT1, STAT3, STK11, SUCLG1, SUCLG2, SUFU

Column: tcr-14-12-8313-supplementary.pdf-0-Unnamed_6
Genes (99): ELOC, NSD2, NSD3, SULT1A1, SUZ12, SVEP1, SYK, SYNCRIP, SYNE1, TAF1, TAF15, TAF1L, TAL1, TBL1XR1, TBX15, TBX22, TBX3, TCF12, TCF3, TCF4, TCF7L2, TCL1A, TEC, TENM3, TERT, TET1, TET2, TFDP1, TFDP2, TFE3, TGFBR1, TGFBR2, THBS2, TJP1, TLE1, TLL2, TLR4, TLX3, TMEM127, TMEM132D, TMPRSS2, TNFAIP3, TNFRSF14, TNFSF11, TNN, TOP1, TOP2A, TP53, TP53BP1, TP63, TP73, TPM3, TPR, TRAF2, TRAF7, TRIM24, TRIM58, TRIO, TRPC5, TRRAP, TSC1, TSC2, TSHR, TSHZ2, TSHZ3, TTF1, TUBA3C, TUBB3, TUSC3, TXNIP, TYMS, TYR, U2AF1, UBE2D2, UBR5, UGT1A1, UMPS, UPF3B, USH2A, USP6, USP8, VEGFA, VEZF1, VHL, VIM, VTCN1, WASF3, WDR90, WDTC1, WIPF1, WNK1, WNT5A, WRN, WSCD2, WT1, WWOX, WWP1, WWP2, XIAP

Column: tcr-14-12-8313-supplementary.pdf-0-Unnamed_7
Genes (20): XPC, XPO1, XRCC1, XRCC2, XRCC3, YAP1, YY1AP1, ZBTB16, ZC3H11A, ZFP36L1, ZFP36L2, ZFPM2, ZIC3, ZMAT3, ZNF217, ZNF384, ZNF521, ZNF638, ZNF750, ZNF804B

Column: tcr-14-12-8313-supplementary.pdf-3-Unnamed_0
Genes (26): ABCB1, ABCC11, AFF3, AKT1, AKT2, ARID1A, ARID2, AXIN1, BAP1, BRCA1, BRIP1, CASP8, CCND3, CD274, CDK12, CIC, CYP2D6, DAXX, DOT1L, EGFR, EPCAM, EPHA5, ERBB2, ERCC3, ERCC4, ERCC5

Column: tcr-14-12-8313-supplementary.pdf-3-Unnamed_2
Genes (21): RB1, RBM10, RICTOR, ROBO2, ROBO3, ROS1, SETD2, SH3PXD2A, SMARCA4, SPEN, SYK, TET2, TOP2A, TP53, U2AF1, VTCN1, WRN, XPO1, XRCC1, ZFHX3, ZNF384

Column: tcr-14-12-8313-supplementary.pdf-3-The_share_genes_in_the
Genes (16): CDH23, ELF3, EP300, ERBB2, FANCA, FBXW7, FGFR1, FGFR4, FLCN, FOXL2, GATA3, KMT2C, LRP1B, MSH6, NSD1, PCK1
